Gene lists read by software from the paper's tables and supplementary files (Rummagene). Names were converted to human gene symbols, whatever the organism studied; row order is not kept.

Genes (65): ABHD4, AMPD3, AREG, BHLHE40, CASP4, CDCP1, CEBPB, CEBPD, CLDN7, CLMN, CTH, EREG, ERRFI1, FMNL1, GFPT2, HDAC5, HIVEP2, ICAM1, IRAK2, JUNB, KYNU, LAMC2, LCP1, LDLR, LGALSL, LTBP1, MAP3K5, MCL1, MMP14, MSMO1, MT1E, MT2A, NAMPT, NFKB2, NPC1, PDK1, PDK3, PHLDA1, PITPNC1, PLA2G4A, PLAT, PLD1, PTGS2, PTX3, RELB, RGS17, RRAS, SEMA4B, SGTB, SLC2A3, SLC7A2, SMAD3, SOD2, STC1, TFPI, TGFBR2, TGM2, THBD, TMEM45B, TNFAIP2, TNFAIP3, TNFRSF10B, TRAF1, TXNIP, VLDLR
Column: 12967_2023_4699_MOESM1_ESM.xlsx-Table_S1-Table_S1_65_genes_associated_with_the_stemness_of_breast_cancer_were_obtained_after_intersection_of_RNA_and_protein_sequencing_data
Caption: analyses were retained for subsequent analysis. In total, we obtained 65 molecules (Additional file **1**)  Additional file 1: Table S1. 65 genes associated with the stemness of breast cancer were obtained after intersection of RNA and protein sequencing data. Table S2. Survival analysis for 3132 patients with breast cancer determined 41 prognosis-related genes

Genes (40): AMPD3, BHLHE40, CASP4, CDCP1, CEBPB, CEBPD, CLDN7, CLMN, CTH, FMNL1, HIVEP2, ICAM1, JUNB, LAMC2, LCP1, LDLR, MAP3K5, MCL1, MMP14, MT1E, MT2A, NAMPT, NPC1, PDK1, PHLDA1, PITPNC1, PLA2G4A, PLAT, PTGS2, RELB, SLC7A2, STC1, TFPI, TGFBR2, TGM2, THBD, TNFAIP3, TNFRSF10B, TRAF1, TXNIP
Column: 12967_2023_4699_MOESM1_ESM.xlsx-Table_S2-Table_S2_Survival_analysis_for_3132_patients_with_breast_cancer_determined_41_prognosis-related_genes

Genes (34): AACS, ACO1, ACP4, ACSS2, ALAS1, ALDH1A3, AMD1, CA5A, CNDP1, CPT1A, CYP2E1, CYP2F1, ENPP2, ENPP3, EPHX2, GAL3ST1, GCK, GGT7, GLUD2, JMJD7-PLA2G4B, MAOB, MBOAT2, METTL6, MPI, NMNAT1, NT5C2, PEMT, PLCB2, POLR2G, RPE65, SRM, SULT1E1, UGT1A10, XDH
Column: 12967_2023_4699_MOESM1_ESM.xlsx-Table_S3-Unnamed_2

Genes (33): AHCY, ALAS2, ALDH1B1, ALDH3B1, AZIN2, CA5B, COX10, CPT1C, CSAD, CYP2E1, CYP3A5, ENPP3, GALK1, GCK, GFPT2, GGT1, GLYCTK, GPAM, MAOA, MAOB, NT5C2, PAFAH1B1, PAPSS1, PCK2, PDHB, PLA2G15, PLA2G6, PLCB1, PMM2, POLR2G, SGPP2, SRM, UGT1A8
Column: 12967_2023_4699_MOESM1_ESM.xlsx-Table_S3-Unnamed_3

Genes (37): ABAT, ACADS, ADI1, AGXT2, AKR1C4, ALDH1B1, ALDH3B2, ALOX5, BUD23, CA6, CYP2J2, ECHS1, ENPP1, ENPP3, GFPT2, GGT5, GLB1, GLUD2, GLYCTK, GPD1, GSTP1, HPD, IDO2, INPP1, LIPG, MAOA, ME3, MTHFD2, PGK2, PLA2G2E, PLPP3, PMM1, POLR2H, SULT1A4, UGT1A10, UGT1A7, UGT2B28
Column: 12967_2023_4699_MOESM1_ESM.xlsx-Table_S3-Unnamed_4

Genes (35): ACADS, ACP6, AHCY, ALAS2, ALDH1B1, ALDH9A1, AMY2B, AOX1, CA12, CPS1, CYP3A4, CYP4A11, DGKZ, ENPP1, ENPP3, EPHX1, FBP2, GALC, GALE, GALK1, GGT1, GLS2, GPD1L, GRHPR, GSTT2, IPMK, LPCAT1, MAOB, PGK1, PLA2G10, POLR2E, SEPHS1, SULT1A3, UGT1A6, UPB1
Column: 12967_2023_4699_MOESM1_ESM.xlsx-Table_S3-Unnamed_5

Genes (37): ACADSB, AGXT2, ALDH1B1, ALDH2, ALDH3A2, AOC2, ARG1, B4GALT1, BST1, CA7, CS, CYP2J2, CYP3A4, CYP3A5, DGKE, DNMT1, GAD1, GALE, GGT1, GLS2, GSTP1, GSTT1, LPGAT1, MAOA, PAPSS2, PDHA1, PDHB, PFKM, PLA2G2A, PLA2G3, PLCD1, POLR2E, POLR2F, RFK, SGMS2, UGT1A8, UGT2B28
Column: 12967_2023_4699_MOESM1_ESM.xlsx-Table_S3-Unnamed_6

Genes (39): AANAT, ABAT, ACADL, ACADM, ACP3, AKR1B10, ARG2, BAAT, CHST11, DGKD, ENPP6, GAD1, GBA1, GGT1, GLUD2, GMDS, GMPS, GPAM, GSTT2, GSTZ1, HAO1, HPD, MAOA, METTL6, NNT, PCK1, PDHA1, PGM2, PLA2G4A, PLCB3, PMM2, POLR2F, POLR2I, RDH8, SDS, SEPHS2, TYR, UGT1A7, UGT2B28
Column: 12967_2023_4699_MOESM1_ESM.xlsx-Table_S3-Unnamed_7

Genes (38): ACAT2, ADSS2, ALAD, ALDH2, ALDH3A1, AOC2, AOX1, CA2, CYP2C18, CYP3A4, DGKH, DHRS3, ENPP1, FLAD1, GAD2, GLUD1, GOT2, GSTT1, HGD, LALBA, LPCAT4, MBOAT2, MDH2, METTL2B, PDHA1, PDHA2, PFKFB4, PGM2, PLA2G3, PLA2G5, PLCB4, POLR2J, RRM2B, SPHK2, SULT1A1, TRDMT1, UPP2, UXS1
Column: 12967_2023_4699_MOESM1_ESM.xlsx-Table_S3-Unnamed_8

Genes (41): ACADM, ACAT1, ADSL, AKR1C3, ALDH1B1, ALDH2, AOC2, BUD23, CD38, CPS1, CYP1A2, CYP2C18, DNMT3A, GATM, GGT6, GLS, GSTP1, GSTZ1, HEMK1, HPRT1, MBOAT1, MBOAT7, MDH1, METTL6, MIOX, NEU2, PFKL, PFKM, PGM2, PLA2G12B, PLA2G4E, PMM1, POLE3, SMS, SULT2B1, TYR, UGDH, UGT1A5, UGT1A6, WARS1, XDH
Column: 12967_2023_4699_MOESM1_ESM.xlsx-Table_S3-Unnamed_9

Genes (40): ACAT2, ADH1B, ALDH1B1, ALDH3A1, ALOX15, AMDHD2, ASL, CA3, CDA, CDO1, CHAT, CPOX, CYP2C18, CYP4A11, DNMT3B, GGT6, GK, GLUD1, GSTT2, HAL, IDO1, JMJD7-PLA2G4B, LDHC, MGAM, MIOX, MTHFD2L, MTMR6, MTMR7, NT5M, PDHA2, PFKL, PGD, PLA2G4B, PLPP3, POLR2I, PTGIS, SDS, SUOX, TPI1, TYMS
Column: 12967_2023_4699_MOESM1_ESM.xlsx-Table_S3-Unnamed_10

Genes (41): ACAT1, ACAT2, ACSS1, ADH1C, ADO, ALOX12B, AOC3, BLVRA, BPNT1, CA4, CAT, CHPT1, CKMT1A, COMT, CYP2D6, DGAT2, GLS, GNPDA2, GSTO1, GSTT1, GUSB, GYS1, HAGH, HIBCH, HNMT, INPP5A, LCMT2, LDHC, LPCAT1, MCEE, MGAM, MTMR6, NADSYN1, NEU1, PGP, PLA2G2F, PLA2G4E, POLR2J, TPI1, TXNRD1, UGDH
Column: 12967_2023_4699_MOESM1_ESM.xlsx-Table_S3-Unnamed_11

Genes (40): ABAT, ACADVL, ACAT2, ACER2, ADH1B, ADH4, AGPS, AKR1C3, ALDH2, AOC3, ASL, CHST13, CYP4F2, DDC, FADS2, FBP1, GK2, GLS2, GMDS, GNMT, GSTA5, GYS2, HADHA, HK2, IL4I1, IMPDH1, INPP5B, JMJD7-PLA2G4B, MTHFD1L, NME6, NUDT12, OXCT1, P4HA2, PAH, PAPSS1, PHPT1, POLE3, PTDSS1, UGT2A1, UGT2B28
Column: 12967_2023_4699_MOESM1_ESM.xlsx-Table_S3-Unnamed_12

Genes (38): ACAT1, ACAT2, ACHE, ACOX3, ACY3, ADH1B, ADH5, ADSS2, ALDH6A1, ALDH9A1, BLVRB, BUD23, CYP2C18, EHHADH, FMO4, GLA, GLUL, GOT1, GSTZ1, HADH, HK1, HK2, IL4I1, IMPDH2, INPP4A, MGST2, MTHFD1, MTMR1, NT5C1B, PAPSS2, PFKFB3, PLA2G6, POLR1D, SHMT1, SMS, SULT1A2, UGCG, UXS1
Column: 12967_2023_4699_MOESM1_ESM.xlsx-Table_S3-Unnamed_13

Genes (39): ACAA2, ACAT1, ACP1, ACSS1, ADH1C, ALDH1A3, ALDH2, ALDH3A2, ALDH7A1, BDH1, CA8, CES2, CHST12, CKB, CYP2C18, DEGS2, DGAT2, FCSK, GCAT, GNPNAT1, GPT, HAO2, HK2, HK3, IL4I1, INPPL1, LAP3, LDHB, NT5C3A, PAFAH1B3, PLA2G2C, PLA2G2E, PLA2G3, PNPT1, PRDX6, PRPS2, PTGES2, TRMT11, UGT1A5
Column: 12967_2023_4699_MOESM1_ESM.xlsx-Table_S3-Unnamed_14

Genes (39): ACADM, ACP2, ADH1A, ADH1B, ADH1C, ADH4, ADSL, AFMID, AGK, ALOX15B, ARSA, CA14, DGKZ, ENOPH1, GALT, GFPT1, GSTZ1, HADH, HADHA, HK1, LDHB, LDHC, MARS2, METTL2B, MGST1, NANS, NMRK1, NOS3, PFKFB2, PHGDH, PLA2G10, PLA2G2D, PLA2G2E, POLR2K, SYNJ2, TAT, UCKL1, UGT1A9, UROS
Column: 12967_2023_4699_MOESM1_ESM.xlsx-Table_S3-Unnamed_15

Genes (40): ACP5, ACSM1, ADH5, ALDH3B1, ALDH7A1, ALOX15, BCO1, BHMT, CYP2S1, DDC, DHODH, DMGDH, ECHS1, ETNK1, G6PC2, GBA3, GLUD1, GPT2, HADHB, HCCS, HK1, HYI, LDHD, MGST3, MIF, MTMR1, NME6, NOS2, NT5C1A, OGDH, PIP4K2B, PLA2G10, PLA2G2A, PLA2G3, SCLY, SPHK1, TKFC, UGDH, UGT2B11, UPB1
Column: 12967_2023_4699_MOESM1_ESM.xlsx-Table_S3-Unnamed_16

Genes (40): ACO2, ADH1C, ADH7, AGPAT3, AHCYL1, ALDH3B2, ALDH7A1, ALDH9A1, CA9, CYB5R3, DDO, DGKE, GLA, GOT2, GSTA3, GSTO1, GUSB, HADHA, HAGHL, HK3, HMGCL, JMJD7-PLA2G4B, MTMR2, NAA80, NOS1, PAFAH2, PFKFB1, PLA2G12A, PLA2G4A, PLCD3, POLD3, POLR1D, QPRT, RDH10, SGPL1, SHMT2, TPH1, TPMT, UGT2A1, UGT2B11
Column: 12967_2023_4699_MOESM1_ESM.xlsx-Table_S3-Unnamed_17

Genes (36): ACOX1, ACSS1, ADH1A, ADH4, ADSS1, AKR1B10, ALDH3A2, ALDH9A1, AOC3, AWAT2, CA1, CDO1, CYP26A1, CYP3A43, CYP4A22, DBH, DGKD, GANC, GFPT1, GGT7, GOT2, GSTM1, GUSB, HADHA, IL4I1, NAMPT, NAT1, NEU3, PIKFYVE, PLA2G2A, PLA2G6, PNPT1, POLR2L, SRR, TREH, UGT2B10
Column: 12967_2023_4699_MOESM1_ESM.xlsx-Table_S3-Unnamed_18

Genes (37): ACY3, ADH5, ADH6, ADH7, AGPAT4, ALDH3A2, AMY1A, APIP, CES5A, DDC, DPYS, ECHS1, FCSK, FPGT, FTMT, GGT5, GLS, GLUL, GPX7, GSTA5, IMPA1, LCT, LDHB, NME1-NME2, NT5C, PCCB, PCYT1A, PGAM2, PLA2G2E, PLA2G4A, PLA2G4E, PLA2G5, POLR2K, PSAT1, SMPD4, UGT2B11, UGT2B7
Column: 12967_2023_4699_MOESM1_ESM.xlsx-Table_S3-Unnamed_19

Genes (37): ACYP2, ADH5, ADH6, AFMID, AKR1B1, ALDH9A1, AMT, AMY1B, BHMT, CYP2A13, CYP2C9, DGKH, DPYD, GAD1, GALK2, GOT1, GSTA4, GSTO1, HEMK1, HIBCH, IMPA2, KHK, MAT2B, METTL2B, MGST2, NANP, NMNAT3, P4HA1, PDE11A, PLA2G10, PLA2G12B, PLA2G1B, PLA2G5, POLA2, SGMS1, UGT1A9, UGT2B4
Column: 12967_2023_4699_MOESM1_ESM.xlsx-Table_S3-Unnamed_20

Genes (35): ACER3, ACSL6, ADH1A, ADH1B, AMY1C, AOC1, AWAT2, CYB5R1, CYP1A1, EHHADH, FBP1, G6PC1, GAD1, GAD2, GLDC, GPX6, HAL, JMJD7-PLA2G4B, LCMT2, LDHAL6B, MAT1A, ME1, MGST1, MLYCD, MMAB, PGAM1, PIP5K1A, PLA2G12B, PLA2G2A, PLA2G4B, PNLIPRP2, PNP, POLD3, UGT2A3, UPRT
Column: 12967_2023_4699_MOESM1_ESM.xlsx-Table_S3-Unnamed_21

Genes (35): ACYP1, ADH1A, ADH1B, ALDH1A3, ALDH3A2, ALDH7A1, AMY2A, ASNS, CANT1, CERK, CHPT1, CYP1A2, CYP26C1, DLD, FECH, FMO1, FPGT, GOT2, GSTA5, GSTM4, HADHA, LCMT1, MTMR2, NMNAT2, PCCA, PIP5K1B, PLA2G2F, PLA2G4A, PLA2G4B, PNLIPRP1, POLR2L, TAT, UGP2, UGT1A4, UROC1
Column: 12967_2023_4699_MOESM1_ESM.xlsx-Table_S3-Unnamed_22

Genes (35): ACSM3, ADH1C, AGXT, AHCYL1, AK1, ALDH7A1, ALDH9A1, ALDOC, CA13, CBS, CYP1B1, CYP2C19, CYP3A7, FMO2, GAMT, GGCT, HEXB, HK2, HMOX1, ISYNA1, LAP3, MBOAT1, MGST2, NME4, NT5E, PGM1, PLA2G2C, PLA2G5, PLA2G7, PNLIP, SMPD2, SMS, TRMT11, UGT1A1, UGT2B11
Column: 12967_2023_4699_MOESM1_ESM.xlsx-Table_S3-Unnamed_23

Genes (35): ADH4, AGMAT, AHCYL2, AKR1B1, ALDH3A2, ALDH3B1, ALDH7A1, AOC1, ASMT, CTH, CYP2C8, DGAT1, ENPP7, GAD2, GLUL, GSTM3, HEXA, HK3, HMOX2, INPP5J, LDHAL6B, MGST1, MGST3, MTAP, NADK, NME1, NME1-NME2, PLA2G2D, PLA2G2F, PLA2G6, PSPH, PTGS2, PYGB, UGT1A1, UGT2B17
Column: 12967_2023_4699_MOESM1_ESM.xlsx-Table_S3-Unnamed_24

Genes (32): ACSM4, ADH4, AGXT, AK2, ALDH7A1, B4GALT2, CTH, CYP2B6, CYP2C9, DEGS1, ECHS1, FMO3, GLYCTK, GOT1, GSTM2, HK1, HK2, INPP5K, LDHAL6B, MAT2B, ME2, MGST3, NIT2, NME2, NNMT, PLA2G12B, PLA2G2E, PLPP1, PYGM, SUCLG1, UGT1A3, UGT2B11
Column: 12967_2023_4699_MOESM1_ESM.xlsx-Table_S3-Unnamed_25

Genes (32): ADH5, AK4, ALDH3B2, ALDH9A1, ALDOA, DLD, FTCD, GAA, GOT1, GSTA3, GSTM5, HK1, HMGCS2, LDHA, LPL, MAT2A, MLYCD, NME3, PKLR, PLA2G10, PLA2G12A, PLPP2, PPOX, PTGS1, PYCR1, PYGL, SARDH, SGPP1, SYNJ1, UGT1A10, UGT2A3, UGT2B15
Column: 12967_2023_4699_MOESM1_ESM.xlsx-Table_S3-Unnamed_26

Genes (31): ADH5, ALDH1B1, ALDH4A1, ALDH9A1, ALDOC, AMDHD1, AMT, ASS1, CYP2A13, CYP2C19, EHHADH, FTH1, GSTA1, GSTM1, HK3, KMO, LDHA, LDHAL6A, LPCAT3, MARS1, MDH2, MTR, NEU4, PFKP, PLA2G2C, PLA2G4B, PLCD4, POLA2, POLR3C, UGT1A8, UGT2A3
Column: 12967_2023_4699_MOESM1_ESM.xlsx-Table_S3-Unnamed_27

Genes (27): ALDH18A1, ALDH3A2, ALDOB, ASPA, CAD, CANT1, CBS, CHDH, CYP2C8, DGKQ, DLAT, ENO1, GALT, GLA, GSTA2, HEMK1, HMGCS1, ITPKA, PAFAH1B2, PLA2G2A, PLA2G2F, POLR3G, SUCLA2, UGT1A4, UGT1A7, UGT2B10, UGT2B11
Column: 12967_2023_4699_MOESM1_ESM.xlsx-Table_S3-Unnamed_28

Genes (28): ACACB, ACER1, ACSL5, ADH1A, ALDH2, ALDH5A1, ALDH7A1, ALOX12, AMPD1, CBS, CYP2C9, CYP3A7, ETNK2, GNE, GSR, ITPA, ITPKB, LCMT1, MAT1A, MDH1, MTMR7, PKM, PLA2G2D, POLR3F, SAT1, UGT1A1, UGT2B7, WARS2
Column: 12967_2023_4699_MOESM1_ESM.xlsx-Table_S3-Unnamed_29

Genes (30): ADH1A, AHCYL2, ALDH5A1, ALDH7A1, AMPD3, ASS1, CTH, CYP2C9, DGKB, EHHADH, FMO5, GFUS, GOT2, GSS, GSTA4, HDC, ITPK1, LPCAT2, MMUT, NAGK, NAGS, NUDT2, PFKP, PLA2G1B, PLA2G4A, PLPP1, UGT1A1, UGT1A3, UGT1A6, UROD
Column: 12967_2023_4699_MOESM1_ESM.xlsx-Table_S3-Unnamed_30

Genes (28): AKR1B1, AMPD2, ASAH1, ASNS, BDH2, BPGM, CDIPT, CHIT1, CTH, CYP2C19, DAO, DGKG, EHHADH, GPX7, GSTA4, LCMT2, OGDHL, PC, PIPOX, PLA2G5, PLD1, PRIM1, RRM1, SUCLG2, UGT1A10, UGT1A3, UGT1A5, UGT2B4
Column: 12967_2023_4699_MOESM1_ESM.xlsx-Table_S3-Unnamed_31

Genes (27): ACACA, AKR1A1, AMD1, COX15, CYP26B1, CYP2A6, CYP2C19, DAO, GCDH, GLO1, GPX6, GSTM4, INPP4B, MAT2A, NME4, OXCT2, PCK2, PLA2G12A, PLA2G12B, PLPP2, PPAT, PRIM2, RRM2, SORD, TRMT11, UAP1, UGT1A8
Column: 12967_2023_4699_MOESM1_ESM.xlsx-Table_S3-Unnamed_32

Genes (26): ACSM2A, ACSS3, ALDH7A1, ASPA, CYP2A7, CYP2C19, CYP2C8, DGKA, DHRS9, GCLC, GMPPA, GOT1, GSTM4, GUCY2D, HMBS, LDHAL6B, MAOB, MPST, NME5, PCK1, PLA2G4B, PLCE1, PLD2, RENBP, SMPD1, UGT1A7
Column: 12967_2023_4699_MOESM1_ESM.xlsx-Table_S3-Unnamed_33

Genes (24): ACOX3, ACSM5, ALDH1B1, ALDH6A1, AOC1, B4GALT6, CHIA, CP, CYP2C8, DPYS, GSTK1, GSTM3, LDHA, LDHAL6A, MAOA, NME1, PFKP, PLA2G1B, PLPP3, POLD4, PTDSS2, TYRP1, UGT1A10, UGT1A6
Column: 12967_2023_4699_MOESM1_ESM.xlsx-Table_S3-Unnamed_34

Genes (24): ACACB, ACSL1, ALDH2, ATIC, CBR1, CPS1, CYP2B6, DGAT1, DNMT3L, DTYMK, GMPPB, GPX5, GSTM3, INMT, L2HGDH, LIPC, NPL, PGM2L1, PIP5K1C, PLA2G2F, SPTLC2, TAT, TYMP, UGT2A3
Column: 12967_2023_4699_MOESM1_ESM.xlsx-Table_S3-Unnamed_35

Genes (20): ACAA1, ACACA, AGL, ALDH3A1, CTPS1, CYP2B6, DGKI, DPYD, GSTM2, MIF, NME2, P4HA3, PCYT2, PIK3C3, SPTLC1, TDO2, TXNDC12, UGP2, UGT1A4, UGT1A8
Column: 12967_2023_4699_MOESM1_ESM.xlsx-Table_S3-Unnamed_36

Genes (21): AKR1A1, ALDH1B1, CBR3, CDS1, CPT2, DGUOK, EARS2, GALK2, GPX1, GSTM2, HAAO, LCLAT1, NAA80, PIK3C2B, PKLR, POLA1, SMPD3, UGT1A5, UGT1A7, UGT2A3, UMPS
Column: 12967_2023_4699_MOESM1_ESM.xlsx-Table_S3-Unnamed_37

Genes (21): AGPAT3, AKR1B1, CPT1B, CYP2U1, ENTPD8, FBP2, GATM, GFUS, GPAT3, GPX2, KDSR, KYNU, PIK3C2G, PNMT, POLR3C, SI, UCK2, UGT1A4, UGT1A6, UGT2A3, UGT2B17
Column: 12967_2023_4699_MOESM1_ESM.xlsx-Table_S3-Unnamed_38

Genes (20): AADAT, ACOX1, AGPAT4, ALDH1A1, ALDH2, CYP2A13, DCT, GPX3, LDHAL6A, MGLL, NME3, PFKM, PGM1, PIP4K2A, PLA2G1B, POLE2, TK1, UGT1A1, UGT2A1, UGT8
Column: 12967_2023_4699_MOESM1_ESM.xlsx-Table_S3-Unnamed_39

Genes (21): ASAH2, CMAS, CYP3A7, ECI2, EPRS1, GBE1, GPAT4, IDH2, LCMT1, LTA4H, OTC, PFKL, PGS1, PIK3C2A, PKM, POLD1, POLR3G, RETSAT, TK2, TPH2, UGT1A4
Column: 12967_2023_4699_MOESM1_ESM.xlsx-Table_S3-Unnamed_40

Genes (20): ACMSD, ACOT12, ALDH9A1, ECI1, GPX4, LDHC, LYPLA1, PGM3, POLD2, POLR3F, PRODH2, PTEN, PTGES, RDH12, TPO, UGT1A1, UGT1A3, UGT1A9, UGT2B15, UPP1
Column: 12967_2023_4699_MOESM1_ESM.xlsx-Table_S3-Unnamed_41

Genes (18): ACSL3, ALDH3A2, CYP3A7, G6PC2, GAPDH, GNPDA1, GPX5, GSTM5, IDH1, LRAT, OAT, PIP4K2C, PLA2G1B, POLE, PRUNE1, TH, UGT1A3, UGT2A1
Column: 12967_2023_4699_MOESM1_ESM.xlsx-Table_S3-Unnamed_42

Genes (16): ACSL4, ADPRM, CAD, CKM, CYP3A43, ENO3, FAH, GANC, GMPPA, GPX1, MINPP1, OPLAH, PNPLA3, RDH11, UGT1A10, UGT1A3
Column: 12967_2023_4699_MOESM1_ESM.xlsx-Table_S3-Unnamed_43

Genes (15): ACY1, CDIPT, CES1, CMPK2, CYP4A22, ENO2, G6PC1, GCLM, GPI, GSTM5, IPPK, PDE4B, PLPP1, UGT1A5, UGT1A8
Column: 12967_2023_4699_MOESM1_ESM.xlsx-Table_S3-Unnamed_44

Genes (15): CYP2A6, DGKQ, GGT6, GMPPB, GPX2, PDE4C, PGAM4, PIK3CA, PLPP2, POLR1E, SAT2, UGP2, UGT1A10, UGT1A7, UGT1A9
Column: 12967_2023_4699_MOESM1_ESM.xlsx-Table_S3-Unnamed_45

Genes (14): ADH7, AGPAT1, ALDH9A1, ANPEP, CDS2, CYP2A7, GPX3, GSTA1, NAT2, NT5C1A, PDE3B, PGM1, PIK3CB, UGT1A8
Column: 12967_2023_4699_MOESM1_ESM.xlsx-Table_S3-Unnamed_46

Genes (13): ADH6, AGPAT2, ALDH3A2, CYP4A22, DGKB, GGT7, GPX4, PDE4A, PIK3CD, POLR3A, UGT1A6, UGT1A7, UGT2B10
Column: 12967_2023_4699_MOESM1_ESM.xlsx-Table_S3-Unnamed_47

Genes (13): CEL, CKMT1B, CYP4F3, DCTD, DGKG, DHRS4, GSTA1, GSTA2, GSTO2, LDHB, NUDT2, PLCG1, UGT2B7
Column: 12967_2023_4699_MOESM1_ESM.xlsx-Table_S3-Unnamed_48

Genes (13): ALDH1A3, ALDH3A1, CYP1A1, GGT5, GMPR2, GPAT2, PLA2G4E, PLCG2, PLPP3, POLR2B, PYCR3, UGT1A6, UGT2B4
Column: 12967_2023_4699_MOESM1_ESM.xlsx-Table_S3-Unnamed_49

Genes (14): ALDH3B1, CYP1A2, DGKA, G6PD, GAA, GAMT, LIPF, LTC4S, MAOB, PDE6C, PLCZ1, POLR2A, UCK1, UGT1A5
Column: 12967_2023_4699_MOESM1_ESM.xlsx-Table_S3-Unnamed_50

Genes (13): ADH7, ALDH3B2, DCK, DGKI, GGT6, GPI, GSTA2, GSTK1, ODC1, PDE6D, PI4KB, PRODH, UGT2B17
Column: 12967_2023_4699_MOESM1_ESM.xlsx-Table_S3-Unnamed_51

Genes (12): ADH6, AKR1C2, ALDH4A1, ALDH9A1, GGT7, MAOA, PDE4D, PHOSPHO1, PIK3CG, POLR2D, UGT2B15, UGT2B17
Column: 12967_2023_4699_MOESM1_ESM.xlsx-Table_S3-Unnamed_52

Genes (11): AKR1C1, ALDH3A2, AOX1, CKMT2, GGT5, INPP5E, LCLAT1, PDE6A, POLR2C, UGT2A1, UGT2B15
Column: 12967_2023_4699_MOESM1_ESM.xlsx-Table_S3-Unnamed_53

Genes (9): ALDH1A2, ALDH3A1, CYP1A1, GALM, HPGDS, OCRL, PRIM1, PYCR2, UCK1
Column: 12967_2023_4699_MOESM1_ESM.xlsx-Table_S3-Unnamed_54

Genes (10): ADH7, ALDOA, CYP3A43, GPAT3, ODC1, PI4KA, PLA2G2C, PRIM2, UGT1A5, UPB1
Column: 12967_2023_4699_MOESM1_ESM.xlsx-Table_S3-Unnamed_55

Genes (8): AK5, CYP1A2, DHRS4L2, DLD, GNPAT, GSTK1, PTGDS, TXNRD2
Column: 12967_2023_4699_MOESM1_ESM.xlsx-Table_S3-Unnamed_56

Genes (8): CMPK1, CYP1B1, CYP2A6, DLAT, GMPR, LPCAT4, PLA2G2D, RDH16
Column: 12967_2023_4699_MOESM1_ESM.xlsx-Table_S3-Unnamed_57

Genes (8): ADH6, ALDOB, CYP2A7, NME5, PLA2G12A, PLA2G4E, POLR3K, UGT1A9
Column: 12967_2023_4699_MOESM1_ESM.xlsx-Table_S3-Unnamed_58

Genes (8): ADH7, G6PC2, GPAT4, PDE7B, RDH5, RRM2B, TBXAS1, UGT2A1
Column: 12967_2023_4699_MOESM1_ESM.xlsx-Table_S3-Unnamed_59

Genes (7): ALDH1A3, CHKA, CYP1A2, LDHA, PDE5A, PNP, UGT2B10
Column: 12967_2023_4699_MOESM1_ESM.xlsx-Table_S3-Unnamed_60

Genes (7): ADH6, ALDH3B1, G6PC1, PLPP1, POLD4, POLR1B, UGT2B7
Column: 12967_2023_4699_MOESM1_ESM.xlsx-Table_S3-Unnamed_61

Genes (7): ALDH3B2, GUCY1A2, PGM1, PLPP2, PNPLA4, UGT2A1, UPP2
Column: 12967_2023_4699_MOESM1_ESM.xlsx-Table_S3-Unnamed_62

Genes (7): ALDH1A3, CTPS2, CYP3A43, FHIT, GPI, LYPLA2, UGT2B4
Column: 12967_2023_4699_MOESM1_ESM.xlsx-Table_S3-Unnamed_63

Genes (6): ADCY3, ALDH3B1, PLA2G2C, POLR2J2, UGT1A9, UGT2B17
Column: 12967_2023_4699_MOESM1_ESM.xlsx-Table_S3-Unnamed_64

Genes (6): ADCY2, AGPAT1, ALDH3B2, CDA, DHDH, UGT2B15
Column: 12967_2023_4699_MOESM1_ESM.xlsx-Table_S3-Unnamed_65

Genes (5): ADCY1, CYP3A43, GSTO2, NT5M, PLA2G2D
Column: 12967_2023_4699_MOESM1_ESM.xlsx-Table_S3-Unnamed_66

Genes (5): DUT, LPCAT2, POLA1, UGT1A9, UGT2B10
Column: 12967_2023_4699_MOESM1_ESM.xlsx-Table_S3-Unnamed_67

Genes (5): GSTO2, PDE3A, PLA2G12A, POLR3H, UGT2B7
Column: 12967_2023_4699_MOESM1_ESM.xlsx-Table_S3-Unnamed_68

Genes (5): AGPAT2, PDE2A, UCKL1, UGT2B10, UGT2B4
Column: 12967_2023_4699_MOESM1_ESM.xlsx-Table_S3-Unnamed_69

Genes (5): PDE1C, PLD1, POLR2J3, UGT2B17, UGT2B7
Column: 12967_2023_4699_MOESM1_ESM.xlsx-Table_S3-Unnamed_70

Genes (5): ADSS1, CHKB, POLR1A, UGT2B15, UGT2B4
Column: 12967_2023_4699_MOESM1_ESM.xlsx-Table_S3-Unnamed_71

Genes (26): AP2B1, CASP9, CCL26, CD4, CD80, CDC16, DNA2, EFTUD2, FYN, HLA-DOA, HLA-DRB4, IL2RB, JAK2, JUN, KLHL13, LSM5, MLH3, MNAT1, NEIL2, PSMB1, PSMD11, RAD54L, TFDP1, TNFRSF1B, TRIP6, ZAP70
Column: 12967_2023_4699_MOESM1_ESM.xlsx-Table_S4-Unnamed_2

Genes (31): ADCY8, BTK, CALM2, CASP8, CD4, CD74, CD80, CD86, CDC27, CDC7, CSK, HLA-DOB, JAK3, LSM5, MPG, MPHOSPH6, NOG, POLD1, POLE4, PPP2R5A, PSMC4, PSMD12, SOS2, STAT3, TNFRSF13C, TNFRSF1A, TNFSF10, TNFSF13, TYK2, XRCC3, ZAP70
Column: 12967_2023_4699_MOESM1_ESM.xlsx-Table_S4-Unnamed_3

Genes (31): ADCY9, AP2S1, CALM1, CBL, CD86, CDC45, CHUK, ERCC4, FBXL3, H2BC26, HGF, HLA-DRB5, IL2, ITGAL, KLRC3, MALT1, MLH1, MRC2, MTREX, POLE3, PPP2R5B, PSMA4, PTGS2, PTPN6, RAD51B, SF3A1, SFN, SMUG1, STAT1, TNF, TNFRSF13C
Column: 12967_2023_4699_MOESM1_ESM.xlsx-Table_S4-Unnamed_4

Genes (31): ADCY6, ASB4, CCL3L1, CD274, CD28, CTSA, CUL1, CXCL2, GADD45B, GDF7, HLA-DOA, HNRNPA1L2, IGF1, IKBKG, KLRD1, NBN, PATL1, POLD2, POLE3, PPP2R5C, PPP3R2, PRIM1, PSMC4, PSMD13, PTK2B, RAF1, STAT1, STAT2, TAB3, TSC2, XRCC1
Column: 12967_2023_4699_MOESM1_ESM.xlsx-Table_S4-Unnamed_5

Genes (33): CCL3L1, CD3G, CXCL1, DBF4, ERCC3, EXOSC4, HLA-DOB, ICAM1, IGF1, IL2RG, IL6ST, INHBB, KIF26A, KLRC1, MACROH2A1, MYLIP, PDPK1, POLE4, PPP2CB, PPP3CC, PRIM2, PRKCB, PSMA4, PSMB11, RAD52, RAF1, RFC1, RPS6KA6, SF3B2, STAT5A, TAB2, TLR9, TNFSF12
Column: 12967_2023_4699_MOESM1_ESM.xlsx-Table_S4-Unnamed_6

Genes (32): ADCY7, AKT2, ANAPC1, CCL2, CCL3, CD3D, CDK1, ERCC6, H3Y2, HLA-DRB3, HMGB1, IL2RA, IL6, INHBC, KIF2A, KLRC2, MALT1, MAP2K4, MSH2, PNPT1, POLD4, PPP3R1, PPP3R2, PRPF19, PSMA1, PSMB1, RAD51D, RFXAP, RIPK2, TIMP1, TNFRSF8, VAMP3
Column: 12967_2023_4699_MOESM1_ESM.xlsx-Table_S4-Unnamed_7

Genes (32): ADCY5, AP1M1, CARD11, CCL22, CD80, COMP, CREBBP, CYBA, ERCC5, EXOSC2, FCER1G, GADD45B, GNB4, H2AC1, HLA-DPA1, IL2RG, IL6R, MYD88, POLE3, PPP2R1A, PPP3CC, PSMD4, PSME4, RFC3, RFC4, RFXAP, SNRNP27, TAP2, TNF, TNFSF10, UBE3C, XRCC2
Column: 12967_2023_4699_MOESM1_ESM.xlsx-Table_S4-Unnamed_8

Genes (31): BIRC3, BTK, CCL2, CCL3, CCL5, CD86, FBXW11, FCER2, GTF2H5, H2AC7, HNRNPA3, INHBA, JAK1, MDM2, POLD4, POMP, PPP2R5D, PPP3R1, PPP3R2, PTPN11, RAB7A, RCHY1, RFC2, RFC5, RFX5, SEC61A1, SH2D1B, SHC1, SKIC2, SLK, SPDYA
Column: 12967_2023_4699_MOESM1_ESM.xlsx-Table_S4-Unnamed_9

Genes (33): ABL1, BLM, CCL2, CD28, CD8A, GRK3, H2AC25, HLA-G, IFNA5, IGF1, JAK1, LCK, LSM6, MAP2K4, MBD4, MRC2, MSH3, NFKB2, PAK4, POLD4, PPP2CA, PPP3CC, PPP3R1, PSMD6, RPA1, SEC61A2, STAT3, THBS4, TNFSF8, TUBA3D, TYK2, XRN2, ZMAT3
Column: 12967_2023_4699_MOESM1_ESM.xlsx-Table_S4-Unnamed_10

Genes (33): BRAF, CCL4, CD86, CD8B, CSF3, EME1, ERCC2, EXOSC5, GRK2, H2AC8, ICOS, IFNA4, IGF1R, IGFBP3, KIFAP3, OGG1, PDCD1, POLA1, POLD4, PPP3R1, PSMC4, PSMD7, PSME4, PTPN11, RHOA, RPS6KA6, SMC1B, SYK, TNFSF13, TNFSF9, TOLLIP, USP39, XIAP
Column: 12967_2023_4699_MOESM1_ESM.xlsx-Table_S4-Unnamed_11

Genes (30): AKT3, ANAPC1, CCL2, CCL3, CCL5, CDK1, CREBBP, DDX42, DYNC1I2, FCGR1A, HLA-DRB3, IFNA2, ITGB5, LBP, PMS2, PSMA5, PSMC5, PTPN6, RFC4, RNF14, RPA1, RPA3, RRM2B, SKIC3, SOCS3, STAT5B, TAP1, TNFSF13B, UNG, VAV1
Column: 12967_2023_4699_MOESM1_ESM.xlsx-Table_S4-Unnamed_12

Genes (31): ADGRB1, ANAPC10, CAPZB, CCL27, CCL4, CD80, CETN2, GADD45G, H2AC21, HLA-DRB1, ICOS, IFNA1, IKBKB, IL10RA, INPP5D, IRAK3, LCK, LSM6, NCBP1, NOD1, POLD3, PSMC5, PSMD8, RAD51, RFC4, RIPK1, ROCK1, SHC4, SPDYC, TNFSF14, UFL1
Column: 12967_2023_4699_MOESM1_ESM.xlsx-Table_S4-Unnamed_13

Genes (30): ATM, CARD6, CX3CR1, DAPP1, EXOSC3, H3C14, HLA-DQB2, ID1, IGF1R, IL12B, IL15RA, IL21R, ITPR3, KIF22, LGMN, LIG1, MAP3K8, PCNA, POLD3, PPP2R1B, PRF1, PSMA4, PSME1, RFC5, RNASEH2B, SF3B1, TLR6, TP73, UBR2, UNG
Column: 12967_2023_4699_MOESM1_ESM.xlsx-Table_S4-Unnamed_14

Genes (30): AKT1, ANAPC1, ATR, CCL13, CCL5, CD86, DNM2, EXOSC1, H2AC19, HLA-DQA1, ID2, IKBKB, IL15, IL7R, MAGOH, MAP3K7, NEIL1, PSMA3, PSMD5, PSME3, RAC2, RAD50, RFC5, RPA1, RPA2, SERPINB5, SMC1B, SNAP23, UBA6, VAV2
Column: 12967_2023_4699_MOESM1_ESM.xlsx-Table_S4-Unnamed_15

Genes (29): ADA, AKT1, ANAPC7, C9, CCL11, CCL4, CDC40, CTSS, EDC4, ICOSLG, IL1A, INS, KIF3C, LY96, MAP2K2, NRAS, PCNA, PDCD1LG2, POLE2, PPP2R5E, PSMA2, PSMD5, PSMD8, RAD23B, RNF19A, RPA1, RPA3, RPRM, RPS6KB1
Column: 12967_2023_4699_MOESM1_ESM.xlsx-Table_S4-Unnamed_16

Genes (29): AKT2, ANAPC11, CCL13, CCL20, CCL8, CD40LG, CHP2, CNOT3, CTLA4, CTSG, CUL3, DYNLL1, HLA-C, HLA-DRB5, ITGA4, MAP3K8, MSH6, PARP4, PPM1D, PSMD8, PSMF1, RAC3, RBL2, RBX1, RPA2, RPA4, RPS6KB2, SF3B3, TAB1
Column: 12967_2023_4699_MOESM1_ESM.xlsx-Table_S4-Unnamed_17

Genes (31): ANAPC5, ANAPC7, BID, CARD8, CCL7, CD19, CD247, CD40, CNOT2, CUL1, DDB2, H3Y1, HLA-B, IFNG, IL17RB, IL1R2, ITGB2, LAG3, MAP3K7, NCF4, NRAS, PARP3, PSMA4, RBX1, RNASEH1, RPA3, RPA4, SPDYC, SRSF9, TGFB1, YES1
Column: 12967_2023_4699_MOESM1_ESM.xlsx-Table_S4-Unnamed_18

Genes (29): ACIN1, AICDA, AKT1, AKT3, ANAPC5, CCL11, CCL3L3, CCL7, CD3E, CUL7, GZMB, H4C9, HLA-DMB, ICOS, IL1R1, KIF4A, MAP2K1, MAPK9, MDM4, PARP2, POLD3, PSMC6, PSME4, PTPN11, RAD51C, RBL1, RNASEH2C, RPA3, XRN1
Column: 12967_2023_4699_MOESM1_ESM.xlsx-Table_S4-Unnamed_19

Genes (30): AKT2, AP1B1, BAX, BTK, CCL8, CCR9, CD80, FBXO43, FCGR3B, HLA-DMA, HLA-DRA, HSPA5, ID4, LCK, MAPK10, MCM4, MEFV, MRE11, MYC, NFAT5, PARN, POLB, POLD3, PSMA3, PSME3, ROCK1, RPA2, TXNL4A, VAV1, VAV2
Column: 12967_2023_4699_MOESM1_ESM.xlsx-Table_S4-Unnamed_20

Genes (30): APEX1, BLNK, BRCA2, C1D, CCL7, CCR2, CD14, CD22, CDC14B, CHP2, CXCL8, FCGR2A, FCGR3B, HLA-A, HLA-DQA2, LGMN, MAP3K14, MAPK11, MDM2, PCNA, POLE2, PSMB10, PSMC1, PTK2, RPA2, SMAD3, SMC1A, SRC, TCERG1, VAMP3
Column: 12967_2023_4699_MOESM1_ESM.xlsx-Table_S4-Unnamed_21

Genes (28): BRAF, C8A, CD19, CD72, CTSK, CXCR4, HSPA1L, IL1B, LYN, MAPK3, MAPK9, MCM3, NEDD4L, NFAT5, PAPOLA, POLD1, POLL, PSMB5, PSMB9, RAD23A, RAET1E, REC8, SEC23A, SMC1A, SSBP1, TNFRSF17, TP53AIP1, U2AF2
Column: 12967_2023_4699_MOESM1_ESM.xlsx-Table_S4-Unnamed_22

Genes (28): AKT3, CASP3, CCL25, CDC14A, CXCL14, CYBA, DDX6, H3-4, HSPA1B, IKBKB, LIF, MAPK10, MAPK12, MAPK13, MCM6, NFKB1, PCNA, POLD1, POLD2, PSMA6, PSMD2, RAG2, RBL2, RBM17, RPA4, TNFSF11, TUBB1, ULBP3
Column: 12967_2023_4699_MOESM1_ESM.xlsx-Table_S4-Unnamed_23

Genes (29): ANAPC4, BTRC, C7, CD79A, DCP1A, EXO1, FCGR3A, HSPA2, IL23A, IL6, KIF3B, MAP2K1, MAPK11, MCM5, MUS81, NFKBIA, NFKBIB, POLD2, PRPF38B, PSMD3, PSME2, RAG1, RPA4, SKP1, SMAD4, SPP1, TNFRSF17, TP53I3, VAV1
Column: 12967_2023_4699_MOESM1_ESM.xlsx-Table_S4-Unnamed_24

Genes (29): ADCY4, AKT1, CCL14, CD3D, CSF2, CTF1, CTSH, CUL1, DDB1, ERBIN, FCGR3A, HLA-DMB, HLA-DPB1, IKBKE, IL10, KIR2DS5, NFKBIA, PMAIP1, POLA2, POLE, PRKX, PSMA7, PSMC6, PSME2, RBL1, TGFB2, THOC1, TOP3A, ZCCHC7
Column: 12967_2023_4699_MOESM1_ESM.xlsx-Table_S4-Unnamed_25

Genes (29): AKT1, C8G, CCL15, CD3E, CD81, DCTN6, ENO1, FLT1, HLA-DMA, HLA-DQB1, HLA-G, IL1RN, MAPK13, MCM7, NEIL3, NFKB1, NODAL, PAK6, PIDD1, PIK3R5, PLRG1, POLE2, PSMA7, PSMD1, PSMD10, RAD54B, SEC61A1, SKP1, TGFB1
Column: 12967_2023_4699_MOESM1_ESM.xlsx-Table_S4-Unnamed_26

Genes (29): AKT2, CASP5, CCDC12, CCL14, CCL28, CNOT4, COP1, CR2, ERCC1, FBXW11, FCGR2B, GADD45A, HLA-DRB4, IKBKB, IL18, KIR3DL1, NCR1, NFKBIA, NFKBIE, POLD1, PSMC4, PSMD10, PSMD7, RFXANK, SEM1, SMAD1, TDG, TUBB4A, UNKL
Column: 12967_2023_4699_MOESM1_ESM.xlsx-Table_S4-Unnamed_27

Genes (28): AIRE, AKT1, AKT2, APEX2, C8B, CALML5, CCR5, CNOT7, FLT3, HCST, IKBKB, KIR3DL2, KLC3, LTBR, MAGOHB, MYC, NCK1, PERP, PIK3R5, POLD1, POLD2, PSMB3, PSMD7, RNF4, RPS6KA2, STAG1, STX4, TOP3B
Column: 12967_2023_4699_MOESM1_ESM.xlsx-Table_S4-Unnamed_28

Genes (28): ADCY3, AKT2, AP1S1, BTBD1, CCL15, CD79A, CD79B, CTLA4, GADD45G, HLA-DRB4, HSPA1A, HSPA8, IKBKB, JAK1, LIG3, NCR2, NOD2, PIGR, PLK1, POLD2, PSMC5, RIPK2, RNASEH2A, RPS6KA3, SMAD2, SSBP1, TENT4A, TLR5
Column: 12967_2023_4699_MOESM1_ESM.xlsx-Table_S4-Unnamed_29

Genes (25): ADCY2, AKT3, CSF2, CXCL1, DNM1, EI24, EXOSC8, FLT3LG, HLA-DRB5, IKBKB, IL2, JAK3, LSM7, MAP3K7, MAPK1, NFATC4, POLE, PSMA2, PSMD14, RBX1, RFXANK, SEC61A2, TIRAP, TNFRSF13B, VAV2
Column: 12967_2023_4699_MOESM1_ESM.xlsx-Table_S4-Unnamed_30

Genes (25): AKT3, ASB1, CASP1, CCR1, CD40LG, CHERP, CPEB1, CREB1, FLT4, HLA-DRB3, JAK3, MAPK14, NFATC3, NFKBIB, NTHL1, PIK3R5, PLK1, PSMB2, RFC1, SEC61B, SESN2, SH3GL2, SHC4, SMURF2, STAG2
Column: 12967_2023_4699_MOESM1_ESM.xlsx-Table_S4-Unnamed_31

Genes (25): ADCY1, ATM, C6, CARD18, CD4, CSF2, CTSC, DOCK2, HLA-DPA1, HSPA9, IFNA17, IGLL1, IL22, KRAS, LSM8, MAPK12, MAPK3, NOD1, NRAS, PSMD3, PSME1, PSME4, RFC3, SMURF1, TGFB3
Column: 12967_2023_4699_MOESM1_ESM.xlsx-Table_S4-Unnamed_32

Genes (26): ANAPC7, ATR, C5, CD27, CD40, CHP2, CIITA, EP300, FEN1, HSPA5, JAK2, KIF20A, LSM1, MCM4, NEDD4, NFATC4, PQBP1, PSMA2, PSMC3, PSMD11, RBX1, RELA, RFC2, SHC3, STAT3, TNFAIP3
Column: 12967_2023_4699_MOESM1_ESM.xlsx-Table_S4-Unnamed_33

Genes (26): AICDA, ANAPC5, BMP8A, CCL18, CD247, CD74, CNOT6L, ELANE, GRB2, IL12A, LCK, LIG1, MAP3K8, MAPK14, MCM2, ORC6, PSMB5, PSMD9, RBMX, RNF126, SEC24A, SESN3, STAG3, SUGT1, TRAF6, XPC
Column: 12967_2023_4699_MOESM1_ESM.xlsx-Table_S4-Unnamed_34

Genes (26): ACTR1B, ANAPC2, CCL17, CCND1, CHEK2, CXCL10, EXOSC6, FEN1, GDF5, GRK7, HLA-DPB1, HSPA4, LNX1, LSM4, MAPK12, MAPK3, MUTYH, PGR, PSMD3, PSME2, PTPRC, RAET1L, RASGRP3, TAPBP, TRAF3, XPA
Column: 12967_2023_4699_MOESM1_ESM.xlsx-Table_S4-Unnamed_35

Paper: PMC10691045 (part 1 of 2)
